Paper: PMC9822573
Gene lists read by software from the paper's tables and supplementary files (Rummagene). Names were converted to human gene symbols, whatever the organism studied; row order is not kept.

Column: DataSheet_1.xlsx-S9_50_and_452_Gene_Panels-Gene
Caption: = 43, melanoma (n = 33) and central nervous system (n = 32) (Refer **Supplementary Table S1**)  Click here for additional data file
Genes (450): MSH2, IKZF1, MYH11, FH, KRAS, GNA11, IRS2, FLT3, RECQL4, ZNF384, BCL2L2, CCND2, CCND3, EZH2, RNF2, TCF3, TAF1, HRAS, TCF7L2, ERBB4, DNMT3A, U2AF1, PIM1, IL21R, EP300, SMARCA4, SMO, SMAD4, BMPR1A, PIK3CG, LCK, BUB1B, POLE, PLAG1, BCL2, APC, IKBKE, MSH6, CCNE1, PMS1, BCL10, AURKC, TRIM24, KLF6, SPOP, MTOR, SSX1, MBD1, BRD3, PSIP1, HNF1A, CREB1, IDH1, SOX11, GATA1, CD79A, REL, GATA3, NFKB1, AURKB, ALK, RSPO2, RAF1, PTCH1, IL7R, CBL, RB1, BRCA1, MUTYH, MTRR, FAS, BLM, ARAF, ERCC3, H3-3A, ABL1, KNL1, SRC, PIK3CB, BRCA2, LIFR, MLLT10, PGAP3, RUNX1, CDKN2B, WT1, POT1, PIK3C2B, LTF, CSMD3, CHEK1, FGR, ASXL1, NUTM1, ARID1A, MAP3K7, PTGS2, CSF1R, CDH1, CDK12, FANCG, HOOK3, DPYD, TAL1, CDH11, FGFR2, EPHB1, CTNNA1, LTK, SMAD2, IGF1R, KDR, THBS1, MYB, EP400, FANCF, POU5F1, RHEB, ADGRB3, RUNX1T1, RELA, BRAF, PDE4DIP, DDR2, SOCS1, NCOA4, TCL1A, TAF1L, SAMD9, RALGDS, MAP2K4, CDK2, TET1, JAK2, KIT, CDKN1B, STAT3, ATRX, PARP1, CARD11, ABL2, CDC73, BCL11A, TLR4, JUN, SMARCB1, FGF3, FGFR3, TOP1, EPHB4, TNFAIP3, BIRC3, VHL, MRE11, JAK1, PIK3R2, GRM8, RHOA, RAD51D, FOXO1, CEBPA, ZNF521, CYLD, TGFBR2, FANCI, CDH5, BTK, JAK3, EPHB6, PTEN, TSC2, FGFR1, PPP2R1A, EGFR, BIRC2, STK36, BAP1, ETV4, H3C2, DICER1, TFE3, EXT1, SLX4, PIK3R1, G6PD, CYP2C19, MALT1, MAGI1, NIN, CKS1B, NTRK2, MPL, PHOX2B, MYH9, NLRP1, PTPN11, TRIP11, PER1, RHOH, KDM6A, SDHD, GNAS, PKHD1, CIC, ITGA10, PAK3, CCND1, IGF2, CDK8, NPM1, DST, MARK4, SYK, ARNT, FGFR4, ACVR2A, NF2, MYC, CD79B, NOTCH3, CYP2D6, MYCL, NKX2-1, PIK3CA, EXT2, EML4, MTR, HSP90AA1, AURKA, WAS, FN1, KMT2C, ERBB2, ERCC4, MYBL1, RSPO3, PDGFRB, HSP90AB1, PPARG, AR, CDK4, SUFU, FOXP4, KEAP1, CDH20, RICTOR, RAD50, TRRAP, CDK6, TGM7, CILK1, MAP2K1, ERG, SH2D1A, RAC1, PMS2, PDGFRA, PBRM1, UGT1A1, TET2, SOX2, IKBKB, HIF1A, KMT2A, FGF19, MEN1, KNSTRN, CRKL, TSC1, BCL6, PBX1, TNK2, GATA2, BIRC5, ETV1, RET, FLT4, NRG1, SYNE1, RNF43, CDKN2A, ARID2, RPS6KA2, IL2, DAXX, MYCN, MN1, NUP98, MAPK1, RARA, MAPK8, NCOA2, RAD51C, PRKAR1A, PAX8, KAT6B, UBR5, AKT1, TRIM33, MDM4, FLI1, WRN, DEK, LRP1B, NOTCH2, PRKACA, ROS1, HLF, STK11, DCC, ING4, USP9X, FOXL2, NCOA1, SBDS, RAD51B, ATM, PRDM1, NOTCH1, PAX5, MDM2, XPC, FLCN, TCF12, MAX, MCL1, ETV5, PRKDC, MMP2, CHEK2, MAGEA1, SETD2, NRAS, ATR, SDHA, TIMP3, IL6ST, MED12, BLNK, GUCY1A2, ITGB3, ADGRL3, SGK1, NFE2L2, COL1A1, CREBBP, NSD1, TCF7L1, HCAR1, ESR1, CRBN, NFKB2, MLH1, CDH2, BCL2L1, RNASEL, GNAQ, ADGRA2, BCL9, BCL11B, MAFB, IDH2, ERBB3, EPHA3, RRM1, LAMP1, NUP214, MUC1, XRCC2, TPR, TP53, AKT3, SDHB, DDB2, ITGA9, BCR, AXL, AKAP9, MAML2, ERCC2, FLT1, FZR1, TNFRSF14, NTRK3, NSD2, TBX22, FOXO3, MARK1, MAF, SF3B1, DDIT3, XPO1, RNF213, MET, ERCC5, ERCC1, ADAMTS20, FANCA, IRF4, AKT2, FOXP1, IGF2R, TSHR, PRKACB, MAP2K2, AFF3, LPP, CTNNB1, BRIP1, ETS1, FBXW7, NUMA1, PAX7, KAT6A, NTRK1, NBN, SEPTIN9, PLEKHG5, FANCD2, PAX3, PTPRD, CDKN2C, ITGB2, PALB2, TERT, PML, NOTCH4, SMUG1, XPA, BCL3, GDNF, AMER1, NF1, MITF, EPHA7, MAGOH, RAD51, ATF1, PTPRT, AFF1, KDM5C, MYD88, PLCG1, PIK3CD, SDHC, CMPK1, FANCC, CRTC1, TLX1, PDGFB
